Gene lists read by software from the paper's tables and supplementary files (Rummagene). Names were converted to human gene symbols, whatever the organism studied; row order is not kept.

Genes (171): AARS1 ABAT ACADL ACADM ACADS ACY1 ADGRV1 ADSL ALAD ALAS2 ALDH4A1 ALDH7A1 ALG13 ALPL AMT ARHGEF15 ARHGEF9 ARX ASNS ASPM ATP13A2 ATP6AP2 BRAT1 BTD CACNA1A CACNB4 CASK CASR CBS CDKL5 CHD2 CHRNA2 CHRNA4 CHRNA7 CHRNB2 CLCN4 CLN3 CLN5 CLN6 CLN8 CNTNAP2 COL4A1 CPOX CPT1A CPT1B CPT2 CSTB CTSD CTSF DNAJC5 DNM1 DOCK7 DYRK1A EEF1A2 EPM2A FARS2 FECH FOLR1 FOXG1 GABBR2 GABRA1 GABRB3 GABRG2 GAMT GATM GCSH GLDC GNAO1 GOSR2 GRIN1 GRIN2A GRIN2B GRN HADH HADHA HCN1 HCN4 HFE HLCS HMBS HNRNPU IQSEC2 KANSL1 KCNA1 KCNA2 KCNB1 KCNC1 KCNH5 KCNJ10 KCNJ11 KCNMA1 KCNQ2 KCNQ3 KCNT1 KCTD7 KPNA7 LGI1 LIAS MAGI2 MBD5 MECP2 MEF2C MFSD8 MMADHC MTHFR MTR MTRR NECAP1 NHLRC1 NRXN1 OPHN1 PAH PC PCDH19 PHGDH PIGA PIGQ PLCB1 PNKP PNPO POLG PPOX PPT1 PRICKLE1 PRICKLE2 PRODH PRRT2 PURA SCARB2 SCN1A SCN1B SCN2A SCN3A SCN8A SCN9A SETBP1 SIK1 SLC13A5 SLC19A3 SLC22A5 SLC25A20 SLC25A22 SLC25A29 SLC2A1 SLC46A1 SLC6A1 SLC6A8 SLC9A6 SMARCA2 SPTAN1 SRPX2 ST3GAL3 ST3GAL5 STX1B STXBP1 SYN1 SYNGAP1 SZT2 TBC1D24 TBL1XR1 TCF4 TNK2 TPP1 TSEN54 UBE2A UBE3A UROD UROS WDR62 WWOX ZEB2
Column: 12920_2018_320_MOESM1_ESM.xlsx-SuppleTable1-Supplementary_Table_S1_List_of_172_targeted_genes_included_in_the_epilepsy_panel

Paper: PMC5796507
